Paper: PMC8553338
Gene lists read by software from the paper's tables and supplementary files (Rummagene). Names were converted to human gene symbols, whatever the organism studied; row order is not kept.

Column: elife-71966-supp1.xlsx-Sheet1-Gene
Caption: was normalized with 18S or ACTB. The primers used in qPCR were listed in **Supplementary file 1**  Primer sequences used in qPCR
Genes (11): CXCL2, ACTB, NFKBIA, IL6, MAFK, NFKBIZ, PTGS2, ZC3H12A, NFKBID, CXCL1, CXCL3
